Paper: PMC7616532 (part 4 of 4)
Gene lists read by software from the paper's tables and supplementary files (Rummagene). Names were converted to human gene symbols, whatever the organism studied; row order is not kept.

Column: EMS197952-supplement-Table_7.xlsx-Cluster6-Unnamed_9
Genes (77): ARHGEF1, ARL4C, BCL11B, BCL2, BTG1, CCL5, CCND2, CCR7, CD247, CD27, CD28, CD3D, CD3E, CD3G, CDK6, CORO1A, CYTIP, DAPL1, DNAJC15, EEF1B2, EEIG1, EMB, ETS1, FAM107B, FLT4, GALNT6, GIMAP1, GIMAP4, GIMAP6, GLIPR2, H4C4, IFNGR1, IL18R1, IL2RB, IL7R, INPP4B, KBTBD11, KLK8, KLRD1, LCK, LEF1, LIMD2, LTB, MYO6, NCOR2, NKG7, NPM1, NSD3, PHC3, PIM1, PNRC1, PRKCQ, PTPN22, PTPRC, PTPRCAP, RNF138, RPL5, RPS4X, SARAF, SATB1, SEPTIN1, SHISA5, SKAP1, SLAMF6, SOCS1, SPN, SSBP2, TBC1D10C, TCF7, TECPR1, TES, THY1, TMSB10, TNFRSF18, TNFSF8, TTC39B, TXK

Column: EMS197952-supplement-Table_7.xlsx-Cluster6-Unnamed_10
Genes (236): ABCB5, ABI3, ACACA, ACTB, ADAM15, ADGRE1, AHNAK, ALDH2, ALOX15, ALOX5AP, ANXA3, APOE, APP, ARG1, ARPC1B, ASAH1, ATP1A3, ATP6V0B, BIN1, BLVRB, BRI3, BSG, BST1, C1QA, C1QB, C1QC, C3AR1, C4B, CALM1, CALML4, CAMK1, CAPG, CARD19, CCDC12, CCDC50, CCL24, CCND1, CCR1, CD14, CD24, CD36, CD37, CD38, CD5L, CD68, CD74, CD81, CD9, CEBPB, CFH, CFP, CGNL1, CKB, CLEC4D, CLIC1, CNPY2, COMT, COPE, COTL1, CREG1, CRIP1, CRLF2, CRYL1, CSF1R, CSF2RA, CST3, CTSA, CTSB, CTSC, CTSD, CTSH, CTSL, CTSS, CTSZ, CYBA, CYBB, CYFIP1, DBI, DHRS3, DHRS7, DPEP2, DSTN, DUSP3, EDNRB, EHD1, EMILIN2, EMP3, EVI5, F10, F5, FABP4, FABP7, FCER1G, FCGRT, FERMT3, FGFR1, FKBP2, FLNB, FN1, FTH1, FTL, FUCA1, GAPDH, GARNL3, GDA, GNGT2, GPX1, GPX4, GRN, H3-3A, HACD4, HEXA, HGSNAT, HSP90B1, HSPA5, ICAM2, IDH1, IFI30, IFITM2, IFITM3, IRF8, ITGA6, ITGAM, ITGB1, ITGB2, ITM2B, KHK, LAMP1, LAMP2, LAMTOR4, LAPTM4A, LAPTM5, LAT2, LGALS3, LGMN, LMO2, LRG1, LRP1, LRPAP1, LTBP1, LTC4S, LY86, LYN, MAFB, MAN2A1, MAN2B1, MCEMP1, MGST1, MPEG1, MSR1, MSRB1, MYO16, MYOF, NCF1, NCF2, NENF, NINJ1, NOP58, NPC2, NUCB1, NUCB2, NUPR1, PADI4, PDIA3, PDIA6, PDLIM1, PF4, PGD, PILRA, PLAUR, PLD4, PLEK, PLIN2, PLOD3, PLTP, PLXDC2, PMP22, PRDX5, PRG4, PRTN3, PSAP, PTGIS, PTGS1, PTPN6, PYCARD, PYGL, RAB32, RASSF3, RASSF4, RPN2, S100A1, S100A6, SCN1B, SCPEP1, SDC3, SDCBP, SDF2L1, SELENOF, SELENOP, SELP, SERPINB2, SH3BGRL, SH3GLB1, SLC11A1, SLC25A5, SLPI, SMAGP, SMIM14, SMPDL3A, SNX2, SPI1, SRGN, SSR4, ST3GAL5, TAGLN2, TALDO1, TCN2, TENT5A, TGFB2, TGFBI, THBS1, TIMP2, TLN1, TMCC1, TMED10, TMED3, TMEM176B, TMEM256, TXN, TYROBP, UNC119, UNC93B1, UQCR11, VAMP8, XBP1, ZEB2
